Paper: PMC10957417
Gene lists read by software from the paper's tables and supplementary files (Rummagene). Names were converted to human gene symbols, whatever the organism studied; row order is not kept.

Column: main.nxml-Table_5-Compound
Genes (5): CAT, MT1E, SNRPB, TP63, TRD
